Paper: PMC7859105
Gene lists read by software from the paper's tables and supplementary files (Rummagene). Names were converted to human gene symbols, whatever the organism studied; row order is not kept.

Column: fcimb-10-561382.nxml--Target_Gene_Accession_number
Genes (7): S100A7 DEFB103B DEFB4A TGFB1 RNASE7 S100A9 IL18
